Paper: PMC12320260
Source: Rummagene, which extracts columns of genes from supplementary tables. Genes are given as human symbols even where the study used another organism, and not in the table's order.

Column: IPHB_63_2534573.nxml-Table_3-Breast_cancer
Genes (18): AR CAPN1 CTSB CTSK CYP19A1 FAAH HSD17B3 HTR2A MAPK14 MTNR1A NR1I3 NR3C1 PDE4D PGR PTGES PTGS2 RORC SHBG
